Paper: PMC12540490
Gene lists read by software from the paper's tables and supplementary files (Rummagene). Names were converted to human gene symbols, whatever the organism studied; row order is not kept.

Column: Table1.xlsx-Table_S1-Table_S1-1_All_of_the_genes_included_in_the_RiboSis_gene_set
Genes (324): AATF, ABCE1, ABT1, ANG, BMS1, BOP1, BRF1, BRIX1, BUD23, BYSL, C1D, C1QBP, CAVIN1, CHD7, CUL4A, CUL4B, DCAF13, DDX10, DDX11, DDX17, DDX18, DDX21, DDX27, DDX28, DDX31, DDX3X, DDX47, DDX49, DDX51, DDX52, DDX54, DDX56, DHX29, DHX30, DHX37, DIMT1, DIS3, DKC1, DROSHA, EBNA1BP2, EFL1, EIF2A, EIF4A3, EIF6, EMG1, ERAL1, ERCC2, ERI1, ERI2, ERI3, ESF1, EXOSC1, EXOSC10, EXOSC2, EXOSC3, EXOSC4, EXOSC5, EXOSC6, EXOSC7, EXOSC8, EXOSC9, FASTKD2, FBL, FBLL1, FCF1, FDXACB1, FRG1, FTSJ3, GAR1, GEMIN4, GLUL, GNL2, GNL3L, GTF2H5, GTF3A, GTF3C1, GTF3C2, GTF3C3, GTF3C4, GTF3C5, GTF3C6, GTPBP10, GTPBP4, HEATR1, HEATR3, HELB, HELQ, IMP3, IMP4, IPPK, ISG20, ISG20L2, KAT2B, KRI1, KRR1, LAS1L, LSG1, LSM6, LTO1, LTV1, LYAR, MACROH2A1, MACROH2A2, MAK16, MALSU1, MARS1, MDN1, METTL15, METTL16, METTL17, METTL25B, METTL5, MPHOSPH10, MPHOSPH6, MPV17L2, MRM1, MRM2, MRM3, MRPL1, MRPL10, MRPL20, MRPL22, MRPL36, MRPS11, MRPS2, MRPS7, MRTO4, MTERF3, MTERF4, MTG2, MTOR, MTREX, MYBBP1A, NAF1, NAT10, NGDN, NHP2, NIFK, NIP7, NLE1, NMD3, NOB1, NOC2L, NOC4L, NOL10, NOL11, NOL6, NOL8, NOL9, NOLC1, NOM1, NOP10, NOP14, NOP16, NOP2, NOP53, NOP56, NOP58, NOP9, NPM1, NPM3, NSA2, NSUN3, NSUN4, NSUN5, NUCLEOLIN, NUDT16, NUP88, NVL, PA2G4, PAK1IP1, PDCD11, PELP1, PES1, PIH1D1, PIH1D2, PIN4, POLR1B, POLR1E, POLR1G, POP4, POP5, POP7, PPAN, PRKDC, PTEN, PWP1, PWP2, RAN, RBFA, RBIS, RCL1, REXO4, RIOK1, RIOK2, RIOK3, RIOX2, RNASEL, RPF1, RPF2, RPL10, RPL10A, RPL10L, RPL11, RPL14, RPL23A, RPL24, RPL26, RPL26L1, RPL27, RPL3, RPL35, RPL35A, RPL38, RPL3L, RPL5, RPL6, RPL7, RPL7A, RPL7L1, RPLP0, RPP25, RPP30, RPP38, RPP40, RPS10, RPS14, RPS15, RPS16, RPS17, RPS19, RPS2, RPS21, RPS24, RPS25, RPS27, RPS27L, RPS28, RPS5, RPS6, RPS7, RPS8, RPS9, RPSA, RPUSD1, RPUSD2, RPUSD3, RPUSD4, RRP1, RRP12, RRP15, RRP1B, RRP36, RRP7A, RRP8, RRP9, RRS1, RSL1D1, RSL24D1, SAMTOR, SART1, SBDS, SDAD1, SENP3, SHQ1, SIRT7, SLX9, SMARCA4, SMARCB1, SNU13, SPIN1, SRFBP1, SURF6, SUV39H1, TAF1B, TBL3, TCOF1, TENT4B, TEX10, TFB1M, TFB2M, THUMPD1, TP53, TRAF7, TRMT112, TRMT61B, TSC1, TSR1, TSR2, TSR3, URB1, URB2, USP36, UTP11, UTP14A, UTP14C, UTP15, UTP18, UTP20, UTP23, UTP25, UTP3, UTP4, UTP6, VCX, WBP11, WDR12, WDR18, WDR3, WDR36, WDR43, WDR46, WDR55, WDR74, WDR75, XPO1, XRCC5, XRN2, YBEY, ZCCHC4, ZNF622, ZNF658, ZNHIT3, ZNHIT6
